Source: Rummagene, which extracts columns of genes from supplementary tables. Genes are given as human symbols even where the study used another organism, and not in the table's order.

Genes (9): CD33, PICALM, EPHA1, CR1, CLU, MS4A6A, ABCA7, BIN1, CD2AP
Column: main.nxml--Gene; mmc1.docx-0-GENE
Caption: multiple testing correction (corrected p-value = 0.6 and 5.3 × 10−3, respectively) (Table 3, **Table 4**)  Results from the SKAT test performedABCA7EPHA1BIN1CD2APCR1CLUMS4A6ACD33PICALM

Genes (8): CLU, BIN1, ABCA7, EPHA1, MS4A6A, CD33, PICALM, CR1
Column: mmc1.docx-1-GENE
Caption: Supplementary Materials

Genes (6): CD2AP, ABCA7, CD33, CLU, EPHA1, MS4A6A
Column: mmc1.docx-4-GENE; mmc1.docx-5-Gene
Caption: Supplementary Materials

Genes (6): CLU, ABCA7, CD2AP, EPHA1, CR1, BIN1
Column: mmc1.docx-8-GENE
Caption: Supplementary Materials

Genes (5): IFIH1, ABCA7, IL23R, G6PC2, TMEM106B
Column: mmc1.docx-11-GENE
Caption: Supplementary Materials

Paper: PMC5024078
